Paper: PMC12369641
Source: Rummagene, which extracts columns of genes from supplementary tables. Genes are given as human symbols even where the study used another organism, and not in the table's order.

Column: NIHMS2092663-supplement-2.xlsx-Differentially_expressed_genes-ensembl_gene_id
Genes (233): MEPCE CDCA5 ZNF282 MCMDC2 E2F3 TYW1 PDF ALYREF DENND2A MLLT1 ZNF696 ARHGDIA MAPKAPK2 DUSP1 PCSK1N THOC5 PRDX6 TMEM160 TSPAN4 FAM89A RPL29 SDC4 RPIA SDC2 RNF44 GDPGP1 GNA11 MRM3 DDX17 CAMK2N1 JSRP1 PIM3 ZNF367 CEBPD RSPH10B LETM1 TSR3 SPATA2L ATF4 NXT1 SART1 UBALD2 CDT1 AHNAK BLOC1S4 ZNF440 QNG1 NDUFA8 GATC POLR2A SPINDOC ARID3A NOP14 MDN1 RPS19 ONECUT2 NDUFA1 USP1 ATG10 EGR1 JUND ZBTB7A NELFB PMVK MRPS26 CNOT7 ZNF512B HMGN2 CDCA4 CSNK1E MRPL41 NOB1 REXO1 PGP CEBPZOS HOXD10 GPKOW TMCO1 E2F1 RHOB GTF2F2 LCOR TMED10 MTSS2 SLC1A5 SENP3 PTX3 PPP2R5B ZCCHC3 IRF2BP1 PSMG3 LRRC47 SET KLF3 PDAP1 DYRK2 DNAAF1 PNPLA2 CBX3 TCEANC2 RTL8C SLIT2 SESN2 DCAF10 LAGE3 ABHD17A PGAM5 PBX1 SLC7A5 RTCB PCBP1 HIF1AN COX8A ZNF579 LAPTM4A RRP7A SLC39A9 RPL36AL SLC7A1 MXD4 DHX9 NKRF UTP18 SLA2 C11orf96 LOC102724594 GCC1 CDC37 SACK1G SF3B6 C1orf54 HS3ST3A1 OSTF1 LSMEM2 PDRG1 TMEM184A TMSB10 SETX ECHS1 RAB1B PSMB2 PTOV1 ALKBH5 INTS1 MRGBP CCDC167 PPM1K STARD7 MAFG FEM1A TMEM198 ERN2 UTP20 MIS18A HNRNPA0 MSL1 C9orf43 EEF2 ELP5 VPS37B C6orf62 KIF1C ZNF771 SRF PAGR1 PHF10 YJU2 ARC WDR5 RPS3A WDR59 USP20 SOX11 FZD4 NDUFC1 HIRIP3 DSE LPGAT1 CSNK1G2 MAFK EIF3A TATDN1 UBR4 SCAF1 BOP1 ZNF697 GALNT2 PCBD1 ABCB9 ARFGEF3 PRCC TIMM23 RRP9 PIAS4 SURF1 ABT1 FBXL6 EI24 ANP32B ERBB2 CTU1 SNTB2 PRPF6 SMURF2 FJX1 DMAC1 SMPD4 ATP5PB CIMIP2A HIGD2A MRPL14 CCDC85B RAN LARP1 CBX6 TSR1 BCOR TSR2 BEST1 TNPO2 USP22 DCAF6 CDC42EP1 TAF4 IK IRS4 MYDGF TCIM RAB35 KLF16 MMACHC SNX8 MGAT2

Column: NIHMS2092663-supplement-2.xlsx-Differentially_expressed_genes-hgnc_symbol
Genes (235): ZNF512B C9orf43 DSE RTL8C BEST1 BCOR RPS19 TCIM CTU1 SPATA2L ZNF579 TMED10 TCEANC2 PDF SLC1A5 PPP2R5B ZCCHC3 IRF2BP1 ZBTB7A ONECUT2 ZNF771 PSMB2 MYDGF KLF16 CSNK1G2 SRF GTF2F2 ZNF696 YJU2 SURF1 AHNAK ERN2 ARID3A MIS18A MRPL14 ABHD17A PBX1 CDC37 PMVK PCBD1 SET GCC1 GALNT2 LCOR RAB1B ALKBH5 ARHGDIA PRDX6 LAGE3 SOX11 TSPAN4 SMURF2 POLR2A MEPCE SDC2 PRPF6 ARFGEF3 E2F1 HIGD2A THOC5 ZNF367 NDUFA1 MT-ND3 PGAM5 ERBB2 QNG1 CDT1 TSR2 SNTB2 FBXL6 ATG10 UTP18 PTOV1 LSMEM2 SLC7A1 SLIT2 BOP1 USP20 COX8A MXD4 PCSK1N DDX17 MRGBP JUND SF3B6 GPKOW KLF3 MCMDC2 KIF1C TMEM198 HOXD10 CEBPZOS UBALD2 MRPS26 HIRIP3 CSNK1E C1orf54 ZNF697 MT-CO1 DCAF10 MRPL41 FZD4 CEBPD CIMIP2A RRP9 DCAF6 ZNF282 ARC HS3ST3A1 DMAC1 FEM1A PIM3 SLC7A5 ANP32B EI24 PPM1K NOB1 SDC4 C6orf62 CCDC167 MAFK WDR5 RHOB PSMG3 TMSB10 NOP14 SCAF1 GNA11 EGR1 MTSS2 ATP5PB C11orf96 MAFG RPL29 DNAAF1 CDCA5 EEF2 CDC42EP1 TYW1 IK PNPLA2 ABT1 SART1 USP1 TMCO1 NDUFC1 SENP3 TSR1 MAPKAPK2 WDR59 RRP7A RNF44 CCDC85B RAN PDAP1 SPINDOC FAM89A RSPH10B ELP5 SMPD4 SNX8 IRS4 TNPO2 OSTF1 HNRNPA0 DYRK2 PRCC PDRG1 STARD7 TIMM23 LAPTM4A INTS1 TMEM160 GDPGP1 NKRF CNOT7 TAF4 MSL1 DHX9 PAGR1 UTP20 PHF10 MMACHC DUSP1 NDUFA8 FJX1 RTCB VPS37B ABCB9 TATDN1 HIF1AN CBX6 SESN2 PGP HMGN2 DENND2A RPL36AL MDN1 NELFB MLLT1 PIAS4 LETM1 SACK1G ECHS1 SLA2 USP22 RAB35 TSR3 MGAT2 JSRP1 RPS3A MRM3 PTX3 ATF4 ALYREF LARP1 EIF3A RPIA MT-ATP8 REXO1 ZNF440 CAMK2N1 LRRC47 E2F3 SETX NXT1 CBX3 BLOC1S4 UBR4 CDCA4 SLC39A9 TMEM184A LPGAT1 PCBP1 GATC
